Source: Rummagene, which extracts columns of genes from supplementary tables. Genes are given as human symbols even where the study used another organism, and not in the table's order.

Genes (17): ABCA3 ABCA4 ABCC6 ABCC8 AIMP1 ARID1B ARID2 ARPC1B ASS1 ASXL1 ATM ATP6V0A4 ATP6V1B1 ATP7B BAP1 BBS1 BCAP31
Column: 12864_2025_12466_MOESM15_ESM.pdf-0-Gene

Genes (8): BRAT1 BRCA1 BRCA2 CATSPERG CDH23 CDKN2A CFTR ITPRID1
Column: 12864_2025_12466_MOESM15_ESM.pdf-1-BLNK

Genes (14): CFTR CHD7 CLCN5 CLCNKB CLDN16 CLDN19 CNGB3 CNNM4 COCH COL17A1 COL1A2 COL27A1 COL4A3 COL4A4
Column: 12864_2025_12466_MOESM15_ESM.pdf-2-CFTR

Genes (7): COL4A5 COL5A2 CRB1 CYP27B1 DES DNMT3A DSPP
Column: 12864_2025_12466_MOESM15_ESM.pdf-3-COL4A5

Genes (19): DSPP DYSF EFTUD2 EP300 EPG5 EYA4 EZH2 F5 F8 F9 FAH FANCL FBN1 FECH FLAD1 FMR1 GAA GALT GCK
Column: 12864_2025_12466_MOESM15_ESM.pdf-4-DSPP

Genes (24): GCK GMPR GSAP HFM1 HNF1A HNF4A HSD17B3 IDUA IFT74 IL2RG IRF2 JAG1 JAK3 KIAA0586 KIF11 KMT2C LAMB3 LCA5 LMNA LPIN2 LRP5 LRRK1 MEIOB MFSD8
Column: 12864_2025_12466_MOESM15_ESM.pdf-5-GCK

Genes (19): MLH1 MYH9 MYO7A MYSM1 NCF2 NCKAP1L NDUFS2 NF1 NIPBL NPC1 NR5A1 OTC P2RX1 PALB2 PATL2 PAX6 PGK1 PHEX PHF21A
Column: 12864_2025_12466_MOESM15_ESM.pdf-6-MLH1

Genes (16): PKD2 PLG PNKP POLR3A POMT2 POT1 POU1F1 PPOX PPP6C PRKDC PTEN RAD50 RAD51B RAD51D RGS7 RHD
Column: 12864_2025_12466_MOESM15_ESM.pdf-7-PKD1

Genes (11): RHD RPE65 RPGR SBF2 SCN1A SGCA SLC12A3 SLC40A1 SLC5A2 SMN1 SPINK1
Column: 12864_2025_12466_MOESM15_ESM.pdf-8-RHD

Genes (11): SPINK1 SYNGAP1 TCF4 TCIRG1 TMPRSS15 TNRC6B TNRC6C TP53 TREM2 TRMU TTC8
Column: 12864_2025_12466_MOESM15_ESM.pdf-9-SPINK1

Paper: PMC12838422
